Paper: PMC12720368
Gene lists read by software from the paper's tables and supplementary files (Rummagene). Names were converted to human gene symbols, whatever the organism studied; row order is not kept.

Column: mmc2.xlsx-Supplementary_Table_S3-Supplementary_Table_S3_Gene_list_of_PLS1_and_PLS-_genes_in_PD_subtype_1_and_PD_subtype_2
Genes (630): AASDH, ABCD2, ABTB2, ACOT8, ACSL6, ACTA1, ACTR1A, ADCY2, ADRA1B, ADTRP, AFF1, AKAP8, AKT1S1, ALPL, AMD1, AMIGO2, ANKRD26, ANKRD30B, ANKRD50, ANKRD6, AOPEP, AP3B2, APMAP, ARF3, ARHGAP20, ARHGAP28, ARHGDIG, ARHGEF10L, ARHGEF18, ARHGEF28, ARID3B, ARL13B, ARMC10, ARMCX2, ARMCX4, ASB6, ASL, ASS1, ATOSA, ATP10D, ATP2B3, ATP6V0C, ATP6V1C1, ATP6V1G2, B3GALT6, BABAM2, BAIAP3, BASP1, BATF3, BBS7, BCKDK, BCO2, BLTP1, BRINP2, BRWD1, BTBD3, BTN2A2, BYSL, C16orf95, C17orf67, C1QL3, C1S, C1orf162, C2CD4C, C5orf24, CA10, CABYR, CACNA1A, CACNG3, CALM3, CAMK1G, CAPN15, CARD9, CBFA2T3, CBLN1, CCDC110, CCDC24, CCDC3, CCDC68, CCK, CCKBR, CCNL2, CCT6A, CCT7, CD6, CD63, CD83, CDC27, CDH10, CDH9, CDKN2C, CDKN2D, CENPF, CEP57, CEP97, CFAP119, CFAP251, CFAP410, CFAP52, CFAP90, CGREF1, CHCHD6, CHD1, CHD2, CHID1, CHL1, CHMP1A, CHRDL1, CHST15, CIB1, CISD3, CLEC16A, CLPB, CLU, CLXN, CMAS, CMTM4, CNTLN, CNTRL, COG1, COG5, CORO1A, CPAP, CPNE7, CREBZF, CRIP2, CTC1, CTNNAL1, CTSC, CTTNBP2, CTXN1, CUX1, CYB561, CYB5R1, CYP26A1, CYP46A1, CYRIA, DACH2, DCAF5, DCAF8L2, DDA1, DDAH1, DDX11, DDX55, DENND4C, DIDO1, DIS3L2, DNAJC2, DNAJC25, DNPH1, DOC2A, DPF1, DPM2, DPT, DPYSL3, DSCC1, DTWD2, DUS1L, DUSP28, DUSP3, DYNLL1, DYRK2, DYRK3, DZIP3, E2F3, EEIG2, EFHC2, EHMT1, EIF2A, EIF3J, ELMOD1, EMC3, EMG1, ENOX1, EPB41L1, EPHA10, EPOP, ESM1, ETFB, EYA4, F12, FABP3, FADS3, FAM110C, FAM120AOS, FAM133B, FAM13B, FAM241B, FAM47E, FASTKD1, FDPS, FDX2, FKBP5, FOXRED2, FRAT1, FREM3, FSTL1, FXYD6, FZR1, GABRA3, GABRB3, GALNT17, GAS2, GATB, GBA1, GCNT1, GDA, GDF10, GFUS, GGCT, GIGYF1, GIN1, GLRA3, GNB2, GNB4, GNG3, GNG4, GOLGA4, GPM6A, GPR150, GRK6, GSS, GULP1, HBQ1, HDAC4, HERC3, HES4, HINT2, HNRNPA1L2, HPCA, HPCAL1, HPS1, HRAS, HRC, HRH1, HSD11B1L, HSPB3, HSPBAP1, IDE, IFT22, IGF1, IL12RB2, IL17RE, IL7R, IP6K2, ISL1, ITFG2, ITPKC, ITPRIPL1, JAK2, JMJD4, JPH3, KCNB2, KCNG3, KCNMB2, KCNMB4, KCTD3, KIF21B, KLF6, KLHDC8B, KLHL12, KLHL35, KLK5, KLK7, KPNA2, KRT3, KRT8, KRTAP9-4, KRTCAP3, LAG3, LAMA4, LCA5, LDHA, LDHD, LGI4, LHPP, LKAAEAR1, LRRC2, LRRC4, LRRC49, LRRC73, LRRN2, LSM4, LY6H, LYPD8, MANEAL, MAP3K3, MAPK11, MBOAT7, MCHR1, MCUB, ME3, MEA1, MED16, MED8, MEF2A, MEIS3, MESP1, METAP1, METTL15, MGARP, MICOS13, MIF, MIS18BP1, MIX23, MKNK2, MON1A, MORN4, MPI, MPV17L2, MROH6, MRPL28, MRPL37, MRPS25, MRPS5, MRTFB, MTA3, MTCH1, MTCL3, MTFR1, MXI1, MYADM, MYDGF, MYH7, MZT2B, NAA10, NAA16, NAALAD2, NAGK, NAV3, NBAS, NBPF3, NCOA3, NDUFA11, NDUFB8, NELFE, NEXN, NFATC2IP, NFKBIE, NFKBIZ, NKD2, NLE1, NOP16, NPPB, NPY1R, NPY5R, NR4A3, NRCAM, NRG2, NSFL1C, NT5DC2, NT5DC3, NTSR1, NUDT10, NUDT14, NUDT18, NUDT4, OAZ2, OCA2, OPRL1, OPRM1, ORC6, OSBPL9, P2RX5, PCBD1, PCDH20, PCDHGB4, PCNT, PCTP, PDCD2L, PECR, PGAM5, PHF13, PHF24, PI4K2A, PI4KA, PIK3CD, PIP5KL1, PLAGL2, PLAU, PLCXD2, PLK5, PLPPR3, PLXNA1, PMM1, PMVK, PNCK, PNPLA3, POP4, POU3F2, PPEF1, PPIAL4G, PPP1CA, PPP1R16B, PRAC1, PRDM11, PRMT2, PRSS23, PRSS56, PRXL2B, PSENEN, PSMB1, PSMB7, PSMC3, PSMD6, PTCHD1, PTER, PTPN2, PTPRD, PTPRF, PTRH2, PWWP3B, PYCR3, RAB11FIP2, RAB27B, RAB35, RAB36, RAB3C, RAB3GAP1, RABIF, RALGAPA2, RAPGEF6, RASL11B, RASSF4, RAX2, RBAK, RBBP7, RBIS, RBM14, RBM8A, RBP4, RELT, RER1, RGMB, RGS4, RHBDD2, RHEBL1, RIOX2, RNF144A, RNF175, RNF181, RORA, RP9, RPGR, RPH3AL, RPL27, RPL41, RRM2B, RSPO2, RTL8A, RTL8C, RTN1, RTN4RL2, RTP1, RUNDC3A, RUSF1, RWDD1, S100A6, SANBR, SARNP, SCAF11, SCARA5, SCN3B, SECISBP2, SEH1L, SERPINF1, SETD7, SFTPD, SGSH, SH2D5, SH3BGRL3, SH3GLB2, SHC2, SHISAL1, SIDT1, SIL1, SKA2, SLC25A37, SLC26A11, SLC26A4, SLC2A8, SLC35A2, SLC35F2, SLC39A10, SLC39A3, SLC4A9, SLC66A2, SLC7A4, SLFN5, SLIT1, SLN, SMAD3, SMARCD3, SMCHD1, SMIM10L2A, SMIM29, SNCA, SND1, SNX10, SPACA9, SPATC1L, SPICE1, SPINT2, SPON2, SPPL3, SPRN, SRM, SRSF11, SSR4, SSTR2, ST3GAL6, ST6GALNAC5, STK17A, STK32C, STOML1, STX1A, STYK1, SVOP, SYCP2, SYN1, SYN2, SYNE4, SYNGR3, TAMM41, TANGO2, TAS2R14, TASOR2, TBC1D16, TBC1D24, TBCB, TBR1, TCEA3, TDRD6, TDRKH, TFPT, THG1L, TIAM1, TIMM10, TIMM13, TLN2, TM2D3, TM7SF2, TMEFF2, TMEM120A, TMEM130, TMEM132E, TMEM150C, TMEM208, TMEM53, TMEM54, TMEM59L, TMSB10, TNFRSF11A, TOLLIP, TOM1L1, TPD52, TPSG1, TPST1, TRABD2A, TRAK2, TRANK1, TRAPPC2L, TRIM27, TRIM36, TRIP4, TRMT112, TRMT2B, TRPC3, TRPV2, TSPAN33, TTPAL, TUBA1B, TUBB2A, TUBB4B, TUBB6, TUBB8B, TUBE1, TUNAR, TXLNG, TYRO3, TYW1B, UBC, UBE2O, UCHL1, UHMK1, USP3, USP5, USP8, UTP14A, VAT1, VAV1, VAV3, VCX, VCX2, VIT, VPS35, VPS37D, VSIG10L, VSTM2L, VWCE, VWDE, VXN, WDR54, WDR86, WFDC1, WNT10B, WNT7A, YTHDF2, YWHAB, YWHAH, ZCCHC8, ZFP37, ZFP64, ZFTRAF1, ZFYVE21, ZNF350, ZNF354C, ZNF385A, ZNF407, ZNF491, ZNF496, ZNF502, ZNF510, ZNF595, ZNF638, ZNF714, ZNF717, ZNF718, ZNRD2, ZZEF1

Column: mmc2.xlsx-Supplementary_Table_S3-Unnamed_4
Genes (1818): AASDH, ABCA6, ABCA7, ABCB6, ABCB7, ABCC1, ABCC5, ABCC8, ABCD2, ACAA2, ACADL, ACAN, ACKR3, ACO2, ACOT2, ACOX2, ACSF2, ACSL3, ACSL4, ACTC1, ACTG1, ACTR10, ACVR1C, ADAM22, ADAM23, ADAM28, ADAMTS13, ADAMTS19, ADAMTS5, ADAP2, ADCY2, ADCY3, ADCY7, ADD1, ADGRA3, ADGRG1, ADGRV1, ADHFE1, ADIRF, ADISSP, ADRA1B, ADRA2C, ADRB1, ADRB2, ADTRP, AFTPH, AGA, AGO1, AHI1, AHRR, AIF1, AK4, AK5, AKAP1, AKAP8, AKR7A2, AKR7L, AKT1S1, ALDH2, ALDH6A1, ALDH9A1, ALG2, ALK, ALKAL2, ALKBH5, ALOX5, AMD1, AMIGO2, AMMECR1, AMT, AMZ1, ANAPC4, ANG, ANK1, ANKH, ANKRD16, ANKRD29, ANKRD34C, ANKRD37, ANKRD50, ANKRD6, ANKS3, ANO3, ANOS1, AP1S1, AP2B1, AP3S1, AP5B1, APMAP, AQP4, ARC, ARFGEF3, ARHGAP10, ARHGAP32, ARHGAP33, ARHGAP39, ARHGAP4, ARHGAP45, ARHGAP9, ARHGDIB, ARHGDIG, ARHGEF10L, ARHGEF18, ARHGEF28, ARHGEF40, ARID1B, ARID2, ARID3B, ARID5B, ARIH1, ARK2C, ARL13B, ARL15, ARL5A, ARLN, ARMCX1, ARMCX2, ARMCX4, ARNT2, ARRB1, ARSG, ASAH2, ASAH2B, ASB13, ASL, ASS1, ASTE1, ATG16L1, ATOH7, ATOSA, ATP2B2, ATP2B3, ATP2B4, ATP4A, ATP5ME, ATP6V1C1, ATP8B2, ATP9A, ATRNL1, ATXN10, ATXN7L2, AZIN1, B3GALNT2, B3GALT6, B3GNT5, B4GALT2, B9D1, BAALC, BABAM2, BAIAP2L2, BAIAP3, BAK1, BATF3, BBOX1, BBS7, BCAN, BCKDHB, BCKDK, BCL11A, BCL3, BCL7A, BCL7C, BCLAF3, BCR, BEAN1, BEGAIN, BHLHE40, BHLHE41, BHMT2, BICRAL, BIRC3, BLTP1, BMAL1, BORCS7, BPHL, BRD2, BRINP1, BRINP2, BRMS1L, BRSK2, BRWD1, BTBD8, BTBD9, BTN2A1, BTNL2, BUD13, C11orf97, C12orf57, C12orf75, C16orf95, C17orf100, C17orf67, C19orf25, C1QA, C1QB, C1QL1, C1QL3, C1RL, C1S, C1orf122, C1orf50, C22orf23, C22orf39, C2CD4C, C2orf69, C2orf80, C3, C4orf33, C5orf24, C6orf47, C6orf52, CA10, CA7, CABP1, CACNA1C, CACNA1H, CACNA1I, CACNA2D2, CACNB4, CACNG2, CACNG3, CACUL1, CADPS2, CALD1, CALU, CAMK1D, CAMKV, CAMTA1, CANX, CAPN7, CAPZB, CASP3, CASP8AP2, CASTOR1, CBLN1, CCBE1, CCDC136, CCDC146, CCDC148, CCDC152, CCDC177, CCDC181, CCDC184, CCDC186, CCDC28B, CCDC3, CCDC57, CCDC6, CCDC78, CCDC88B, CCDC90B, CCKBR, CCL27, CCNB1IP1, CCNI, CCNO, CCNYL1, CCR1, CCR10, CCT5, CD163, CD24, CD274, CD33, CD58, CD6, CD63, CD68, CD83, CDADC1, CDC16, CDC27, CDC42BPB, CDC42EP3, CDH10, CDH11, CDH7, CDH9, CDHR1, CDK13, CDKN2D, CDS1, CEBPA, CENPF, CENPVL3, CENPW, CEP152, CEP170B, CEP44, CEP57, CEP85L, CEP95, CETN2, CFAP119, CFAP251, CFAP44, CFAP52, CFAP68, CFAP90, CFAP92, CFD, CHCHD6, CHGA, CHID1, CHML, CHMP1A, CHMP4A, CHRD, CHRDL1, CHRNA4, CHST1, CHST15, CHST7, CISD3, CIT, CITED2, CKMT1B, CLCN2, CLCN5, CLDN10, CLEC16A, CLGN, CLK3, CLMB, CLMP, CLOCK, CLU, CLXN, CMAS, CMSS1, CMTM4, CMTM7, CMYA5, CNFN, CNIH2, CNN3, CNNM1, CNOT6L, CNR1, CNST, CNTLN, CNTN1, CNTN5, CNTNAP5, COCH, COG1, COG2, COG5, COL16A1, COL5A1, COL5A3, COPS4, COQ3, CORO1A, CORO6, CORO7, CPAP, CPE, CPLX2, CPLX3, CPNE6, CPNE7, CPNE9, CREBZF, CREM, CRIM1, CRIP2, CRYM, CRYZL1, CSDC2, CSGALNACT1, CSTF2, CTC1, CTNNAL1, CTNNBIP1, CTNND2, CTSC, CTXN1, CUL3, CUX1, CUX2, CX3CR1, CXCR4, CYB561D1, CYB5D2, CYB5R1, CYB5R4, CYBB, CYP46A1, CYRIB, CYTH4, DACH2, DACT2, DAPL1, DBF4, DCAF1, DCAF5, DCBLD2, DCLRE1A, DCP1A, DCPS, DCUN1D2, DDA1, DDAH1, DDAH2, DDB1, DDN, DDRGK1, DDX11, DDX3X, DEAF1, DEFB131A, DENND1A, DENND1B, DENND2B, DENR, DHRS4, DHRS9, DHX35, DIAPH2, DIAPH3, DIO2, DIS3L2, DLG2, DMKN, DNAAF19, DNAAF2, DNAAF4, DNAH14, DNAH2, DNAH5, DNAJA4, DNAJC2, DNAJC25, DNAJC5G, DOC2A, DOC2B, DOCK8, DOK6, DOP1B, DOT1L, DPCD, DPF1, DPP8, DPY19L2, DPYSL3, DR1, DRAM1, DRC12, DRP2, DSCAM, DSCC1, DSEL, DTNBP1, DTWD2, DYDC2, DYNC2H1, DYNLL1, DYNLT5, DYRK2, DYRK3, DZIP3, E2F3, ECHDC3, EDARADD, EDNRA, EDNRB, EEPD1, EFEMP1, EFHB, EFHC2, EFNB2, EFNB3, EGLN1, EGR1, EHD2, EIF2A, EIF3J, EIF4G3, EIF5A2, ELAC2, ELFN2, ELMOD3, ELOVL4, EMC7, EMG1, EMID1, EMP3, EMSY, EMX1, ENO1, ENOX1, ENTPD3, ENTPD4, EPB41, EPHA10, EPHB2, EPOP, ERFE, ERICH5, ERP44, ESCO1, ESRRG, ETFB, ETFDH, ETNPPL, ETV6, EXOC7, EXTL2, EYA2, EYA3, EYA4, F12, FABP5, FABP7, FADS1, FADS2, FADS3, FAH, FAM107A, FAM110A, FAM110C, FAM120AOS, FAM120C, FAM131B, FAM149A, FAM162A, FAM171A2, FAM171B, FAM20A, FAM216A, FAM217B, FAM228B, FAM43A, FANCI, FAS, FASTKD1, FBLN7, FBN1, FBXL16, FBXL22, FBXO2, FBXO21, FBXO32, FCGBP, FDPS, FERMT2, FES, FGF12, FGF13, FGF14, FGF18, FGF9, FGFBP3, FGGY, FIBIN, FIGNL2, FKBP1A, FKBP1B, FKBP5, FKBP7, FLRT1, FLYWCH2, FMN1, FMN2, FNBP1L, FNDC5, FOLR2, FOXP2, FRA10AC1, FRAT1, FRAT2, FREM3, FRMD4A, FSTL1, FTH1, FXYD1, FXYD6, FYCO1, FZD1, FZD2, FZD4, FZD6, GABBR1, GABRA3, GABRA5, GABRB1, GABRB2, GABRD, GALE, GALM, GALR1, GAR1, GARIN1B, GARIN5A, GAS2, GAS6, GATB, GBA1, GCNT1, GDA, GDF10, GGA2, GGCT, GGTA1, GID8, GIGYF1, GIGYF2, GIN1, GIT2, GJA1, GJC1, GK, GLCCI1, GLIS1, GLOD4, GLP2R, GLRA2, GLRA3, GLS2, GLUD2, GMFB, GMFG, GMIP, GNA12, GNAI2, GNAQ, GNB2, GNB3, GNB4, GNG12, GNG2, GNG4, GNG7, GNPDA2, GNPTAB, GOLGA6L10, GOLM1, GOLT1A, GPAT3, GPC4, GPC6, GPCPD1, GPD2, GPHN, GPLD1, GPM6B, GPNMB, GPR137C, GPR143, GPR150, GPR161, GPR34, GPR61, GPR68, GPRIN2, GPT2, GRAMD1B, GRB14, GRIA1, GRIK2, GRIN2A, GRIN3A, GSAP, GSDMB, GSKIP, GSTM2, GSTM3, GSTM5, GSTO2, GTF2F2, GTF2H5, GTF3C2, GTF3C3, GTF3C6, GUK1, GXYLT2, H1-0, H1-1, H1-3, H1-4, H2BC12, H4C1, H4C6, HACD4, HADH, HAUS8, HBG1, HBQ1, HCN1, HCST, HEATR4, HECTD2, HECTD4, HECW1, HELQ, HEPH, HERPUD1, HES5, HEYL, HGF, HIF3A, HIVEP2, HLA-DMB, HLA-DRA, HMBS, HMCES, HMGCL, HNRNPA1L2, HNRNPC, HPCAL1, HPCAL4, HPR, HR, HRAS, HRC, HRH1, HRH2, HRK, HS2ST1, HS3ST1, HSBP1, HSD11B1L, HSD17B6, HSDL2, HSF4, HSPA14, HSPA4L, HSPB3, HTR1A, HTR1F, HTR2A, HTR2C, HTR7, HYI, HYLS1, ICA1, ICAM5, IDE, IDH2, IDNK, IDS, IER2, IER5, IFFO1, IFFO2, IFI27L2, IFNLR1, IFRD2, IFT22, IFT25, IFT27, IGDCC3, IGDCC4, IGF1, IGF1R, IGFALS, IGFBP2, IGFBP5, IGFN1, IL13RA2, IL17D, IL1RAP, IL33, IL34, IL6R, IMPACT, INSM2, INSR, INTS8, INTS9, ISYNA1, ITFG2, ITM2A, ITPKC, ITPRIPL2, JADE1, JARID2, JDP2, JPH3, JPT1, JUN, KALRN, KANSL1, KBTBD2, KCNA2, KCNAB3, KCNB1, KCNC3, KCNC4, KCNG3, KCNH4, KCNJ3, KCNK12, KCNK2, KCNMB2, KCNMB4, KCNN3, KCNS2, KCNT1, KCNV2, KCTD10, KCTD12, KCTD15, KDF1, KDM4C, KDM7A, KIF15, KIF21B, KIF2A, KIF2C, KIF4B, KIN, KIRREL2, KLF13, KLF8, KLF9, KLHDC8B, KLHL20, KLK10, KLK7, KLRC2, KMT2E, KNG1, KRABD4, KRAS, KREMEN1, KRI1, KRIT1, KRTCAP3, KYAT1, L2HGDH, LAG3, LAMA1, LAMA3, LAMA4, LAPTM5, LARGE1, LARS2, LAT, LCA5, LDAF1, LDHA, LDHD, LEO1, LGI3, LGI4, LIAS, LIN7A, LIN9, LIX1L, LNP1, LNX2, LOC728392, LONRF2, LOXL1, LPCAT4, LRATD1, LRCH1, LRFN5, LRMDA, LRPAP1, LRR1, LRRC2, LRRC34, LRRC36, LRRC38, LRRC3B, LRRC4, LRRC49, LRRC55, LRRC56, LRRK2, LRRN2, LRRN3, LSM3, LSM4, LSP1, LTB, LURAP1L, LY6H, LYPD1, LYPD5, LYPD8, LYPLA1, LYPLAL1, LYRM2, LYRM9, LYSMD4, LZTS3, MACROD2, MAFG, MAGED1, MAGEH1, MAML1, MANEAL, MAOB, MAP2K3, MAP2K6, MAP3K13, MAP3K3, MAP3K6, MAPK10, MAPK3, MAPRE1, MARCKS, MARCO, MASP2, MAT2B, MATN4, MBD2, MBNL2, MBOAT7, MBP, MBTD1, MC1R, MCF2, MCF2L, MCTP1, MCUB, MCUR1, MDFIC, MDGA1, MDK, ME1, ME3, MEF2A, MESP1, METTL15, METTL24, MFAP3, MGARP, MGST1, MICOS10, MILR1, MINAR1, MINDY3, MIS18BP1, MIX23, MKNK2, MLC1, MMD, MOB1B, MOGAT1, MORN4, MOXD1, MPI, MPP1, MPZL3, MR1, MRAS, MRC1, MRGBP, MROH6, MRPL20, MRPS16, MRPS31, MRTFB, MS4A4A, MSANTD1, MT1A, MT1B, MT1E, MT1F, MT1G, MT1M, MT1X, MT2A, MT3, MTA3, MTAP, MTBP, MTCH1, MTCL1, MTMR14, MTUS2, MYADM, MYB, MYBPC1, MYH7, MYH7B, MYL12B, MYL5, MYL6, MYNN, MYO15A, MYO19, MYRIP, N4BP2, NAA16, NAALAD2, NABP1, NACC1, NADK2, NAGK, NAGPA, NALF1, NANOS1, NARS1, NAV3, NCALD, NCEH1, NCKIPSD, NCOA3, NDP, NDRG3, NDUFAF8, NDUFC2, NDUFS1, NECAB2, NECAB3, NEDD4L, NEGR1, NEIL1, NEK11, NELFA, NELFE, NEUROD6, NEXN, NFKBIA, NFYC, NGLY1, NHLRC1, NHSL1, NIBAN2, NIM1K, NIPAL2, NIPSNAP1, NIPSNAP3A, NISCH, NIT2, NKAIN3, NKAIN4, NKD2, NKX1-2, NKX6-3, NMI, NMNAT3, NOP58, NOPCHAP1, NOVA2, NOXO1, NPHS1, NPIPA8, NPTXR, NPY, NR1D1, NR1D2, NR2C1, NR2E1, NR3C1, NR3C2, NRAS, NRCAM, NRG4, NSFL1C, NSMAF, NT5DC3, NT5M, NTM, NTNG1, NTNG2, NTSR1, NTSR2, NUDT10, NUDT11, NUDT14, NUDT15, NUP205, NUP35, NUPR1, NUS1, NWD1, NXPH3, OAZ1, OAZ3, OBSCN, OCA2, ODF2L, OGFOD2, OLFML3, OPRK1, OPRL1, OPRM1, OR2AK2, OR2L3, OR2L8, ORAI3, ORC6, OSBP2, OSBPL5, OSBPL6, OSGEPL1, OST4, OVGP1, OXCT1, OXCT2, P2RX5, P2RY13, P3H1, P3H3, PACRG, PACSIN1, PAG1, PAMR1, PANK1, PAPOLG, PARD6B, PARM1, PATE2, PAX6, PCBD1, PCBD2, PCDH11Y, PCDH17, PCDH20, PCDH7, PCDH8, PCDHA1, PCDHA5, PCDHB11, PCDHGA3, PCED1B, PCGF1, PCNX2, PCP4L1, PCSK5, PCTP, PDE10A, PDE1A, PDGFC, PDGFRA, PDIA5, PDLIM3, PDP1, PDP2, PDS5B, PEA15, PECR, PER1, PEX10, PEX19, PFDN1, PGAP1, PGM1, PHAX, PHF19, PHPT1, PHYH, PI4K2A, PIANP, PID1, PIF1, PIGC, PIGF, PIK3CA, PIK3CB, PIK3CD, PILRA, PIM1, PINLYP, PJA1, PJVK, PKD2L2, PKIA, PKIB, PKNOX2, PLA2R1, PLAC9, PLAGL1, PLAGL2, PLCB1, PLCB2, PLCB4, PLEKHH3, PLEKHM2, PLK5, PLPBP, PLPP3, PLPPR2, PLPPR3, PLTP, PLXNA1, PLXNA4, PMAIP1, PNCK, PNMA3, PNP, PNPLA3, POLE4, POLR1D, POLR2G, POLR2L, POMC, PON2, PON3, POU3F2, POU3F4, POU6F1, POU6F2, PPARD, PPDPF, PPEF1, PPFIA4, PPIG, PPIL6, PPL, PPM1M, PPP1R10, PPP1R35, PPP3CA, PPP3CC, PPP4R4, PPT2, PRAG1, PRC1, PRDM11, PRDX4, PRIM1, PRKAA2, PRKCD, PRKCG, PRMT2, PRMT7, PRNP, PRR5, PRRT3, PRSS23, PRSS35, PSD3, PSMB1, PSMB7, PSME1, PSME2, PTCHD1, PTCHD4, PTER, PTGER3, PTGR2, PTGR3, PTHLH, PTPN4, PTPRA, PTPRF, PTTG2, PUDP, PURB, PVALB, PXYLP1, PYCR3, PYGL, QTMAN, RAB11FIP2, RAB24, RAB27B, RAB32, RAB34, RAB36, RAB3C, RAB3IP, RAB40C, RACGAP1, RADIL, RADX, RALGAPB, RANBP17, RANBP3L, RAP2B, RAPGEF4, RAPH1, RASAL1, RASAL3, RASD2, RASGEF1C, RASIP1, RASL10A, RASSF4, RBBP4, RBBP7, RBFOX1, RBM14, RBM43, RBM48, RBMS1, RBP4, RCC2, RCN3, REEP6, RELL2, RER1, RET, RFPL2, RGMB, RGS10, RGS6, RGS7, RHBDD2, RHBDF2, RHBDL3, RIIAD1, RILPL2, RING1, RIOX2, RIPOR2, RIT1, RMND5A, RNASET2, RND3, RNF113A, RNF144A, RNF150, RNF182, RNLS, ROBO1, RORA, RORB, RP9, RPGR, RPH3AL, RPL12, RPL15, RPL27A, RPL41, RPP25, RPS20, RPS6KA3, RRAS2, RREB1, RRP7A, RSAD1, RSKR, RSPH1, RSPO2, RSPO4, RSRC1, RSU1, RTEL1, RTL8A, RTL8C, RTN4RL2, RUBCN, RUNDC3B, RWDD1, RWDD2B, RXRA, S100A13, S100A16, S100A6, SAA2, SAMD15, SAMD4A, SAP130, SARDH, SARNP, SAT2, SAXO4, SCARA5, SCG3, SCGN, SCLT1, SCN1A, SCN1B, SCN3B, SCN9A, SCPEP1, SCRG1, SCRT1, SDK2, SDR16C5, SEC14L1, SECISBP2, SELENBP1, SELENOW, SEMA5B, SEMA6D, SEMA7A, SENP1, SEPTIN6, SEPTIN9, SERHL2, SERP1, SERTAD4, SETBP1, SETD6, SF3B3, SFI1, SFMBT2, SFRP1, SFTPD, SGIP1, SGSH, SGSM1, SGSM2, SH2B3, SH2D5, SH3BGRL3, SH3GLB1, SH3RF1, SHC3, SHD, SHISA5, SHISAL1, SIAH2, SIDT1, SIL1, SIRT3, SIRT4, SKAP2, SKIDA1, SLA, SLC12A8, SLC16A2, SLC16A6, SLC16A7, SLC17A6, SLC17A8, SLC24A2, SLC24A4, SLC25A17, SLC25A22, SLC25A23, SLC25A36, SLC25A37, SLC26A11, SLC26A4, SLC2A12, SLC2A4RG, SLC2A5, SLC2A8, SLC30A10, SLC35C1, SLC35F2, SLC35G5, SLC38A1, SLC38A2, SLC38A9, SLC39A10, SLC39A12, SLC39A14, SLC44A3, SLC44A5, SLC45A1, SLC4A3, SLC4A8, SLC4A9, SLC5A4, SLC5A6, SLC67A2, SLC7A11, SLC7A4, SLC8A1, SLC9A1, SLC9A5, SLCO1C1, SLIT1, SLIT3, SLITRK3, SLN, SMAD1, SMAD2, SMAD3, SMARCD2, SMARCD3, SMC2, SMCHD1, SMCO4, SMIM10L2A, SMIM10L2B, SMIM29, SNCA, SNCB, SNRNP27, SNRPD3, SNTB1, SNTG2, SNW1, SNX7, SOCS5, SORBS3, SORCS2, SORCS3, SOX5, SP5, SP9, SPAG4, SPATA18, SPATA33, SPTB, SPTSSB, SQLE, SRA1, SRGAP1, SRM, SRPK1, SRRM3, SRSF11, SST, SSTR1, SSTR2, ST3GAL6, ST6GALNAC6, ST7L, STAB1, STAMBPL1, STARD10, STARD5, STAU1, STIM2, STK17A, STK25, STK26, STOM, STOX1, STPG1, STRBP, STRN, STS, STUM, STX12, STX19, STX4, STX7, STX8, SUB1, SULF2, SUMF1, SUSD1, SVOP, SWI5, SYBU, SYCP2, SYK, SYN2, SYNE1, SYNE4, SYNM, SYNPR, SYT17, SYTL5, TAC1, TAF3, TAFA2, TARDBP, TAS2R10, TAS2R13, TAS2R14, TAS2R31, TAS2R43, TBC1D13, TBC1D19, TBC1D24, TBCA, TBCE, TBR1, TBXA2R, TCEA3, TCERG1, TDRD1, TDRD6, TDRD9, TEK, TENM2, TEPSIN, TFAM, TFB1M, TFB2M, TFPT, TG, TGFBI, TGM1, THAP10, THBD, THG1L, THRA, THSD4, THSD7A, THTPA, TIAM1, TIFA, TIGD3, TIMM10, TIMM8B, TIMP1, TIMP4, TIPE2, TKFC, TLCD5, TLN2, TLR2, TM2D3, TMED10, TMEFF2, TMEM106A, TMEM106C, TMEM109, TMEM120A, TMEM127, TMEM130, TMEM132E, TMEM145, TMEM14C, TMEM150C, TMEM158, TMEM164, TMEM176A, TMEM176B, TMEM196, TMEM200A, TMEM223, TMEM230, TMEM238, TMEM263, TMEM38A, TMEM54, TMEM59L, TMEM81, TMEM86B, TMEM9, TMPRSS5, TMSB10, TMSB4X, TMTC1, TNFAIP2, TNFAIP8, TNFRSF11A, TNFRSF25, TNIP1, TNNT1, TNRC6A, TOM1L1, TOX4, TPD52, TPP1, TPP2, TPR, TRABD2A, TRANK1, TRAPPC2L, TRERF1, TRH, TRIM32, TRIM36, TRIM52, TRIM7, TRIP12, TRIP6, TRMT11, TRMT61B, TRMT9B, TRNP1, TRPC3, TRPM3, TSC22D1, TSEN34, TSHZ1, TSLIG1, TSPAN18, TSPAN2, TSPAN4, TSPAN9, TSPYL5, TSTD1, TTC21B, TTC39B, TTC39C, TTPA, TTYH1, TUBA1B, TUBB2A, TUBB2B, TUBB6, TUBB8B, TUBD1, TUBE1, TUNAR, TWNK, TXLNG, TXN, TXNL4A, UBA52, UBE2D1, UBE2D2, UBE2G1, UBE2L5, UBE2M, UBE2QL1, UBL5, UBR1, UCHL1, UCHL3, UCP3, UFC1, UHMK1, UMPS, UNKL, UPP1, UQCC5, URM1, UROS, USF2, USP13, UST, UTP23, VAMP1, VAMP8, VAPA, VAT1L, VAV1, VAV3, VCX, VCX2, VIM, VIPR2, VIT, VKORC1L1, VPS26B, VPS29, VPS36, VPS37D, VSIG10L, VSIG4, VSTM2A, VWCE, VWDE, VXN, WDFY4, WDR19, WDR33, WDR70, WDR75, WDR86, WDR90, WDR97, WFDC1, WFDC2, WFIKKN1, WFS1, WIF1, WIZ, WNT10B, WNT7B, WTIP, XBP1, XKR6, XYLT1, YAP1, YEATS2, YJEFN3, YPEL1, YPEL4, YTHDC1, YWHAB, ZBED5, ZBTB1, ZBTB16, ZBTB21, ZBTB34, ZBTB40, ZBTB44, ZBTB8A, ZC3H10, ZC3HAV1, ZCCHC10, ZCCHC12, ZCCHC18, ZCCHC8, ZDHHC18, ZDHHC23, ZDHHC4, ZDHHC5, ZFP36L1, ZFP64, ZFYVE19, ZFYVE28, ZIM2, ZMAT4, ZMYM4, ZMYM6, ZNF12, ZNF148, ZNF165, ZNF182, ZNF219, ZNF226, ZNF251, ZNF268, ZNF273, ZNF287, ZNF333, ZNF34, ZNF350, ZNF354C, ZNF362, ZNF385A, ZNF385B, ZNF398, ZNF415, ZNF469, ZNF502, ZNF519, ZNF630, ZNF670, ZNF692, ZNF706, ZNF711, ZNF718, ZNF721, ZNF777, ZNF782, ZNF831, ZNF883, ZNRD2, ZSCAN18, ZSCAN5A, ZSCAN9, ZSWIM4, ZSWIM9, ZYX
